Paper: PMC9293965
Gene lists read by software from the paper's tables and supplementary files (Rummagene). Names were converted to human gene symbols, whatever the organism studied; row order is not kept.

Column: 42003_2022_3607_MOESM3_ESM.xlsx-Supplementary_Data_20-Unnamed_1
Caption: Figure **1**  Supplementary Data 1-29
Genes (57): ZFP3, CASS4, B4GALT3, MS4A6A, VKORC1, APOC1, APOC2, BCL3, TREM2, ZNF232, NECTIN2, ABCA7, APOC4, PPP1R37, PVR, CBLC, ZKSCAN1, RELB, CR1, TOMM40, MS4A3, NKPD1, EPHA1, CLASRP, SORL1, STAG3, IGSF23, PRSS36, BCKDK, KAT8, ERCC1, MARK4, CEACAM19, CD33, RNF111, PVRIG, FCER1G, CEACAM16, BCAM, ACE, APOE, SLTM, CLU, BIN1, PPOX, GPC2, SLC24A4, ADAMTS4, INPP5D, MINDY2, CLPTM1, MS4A2, CD2AP, TRAPPC6A, MS4A4E, PICALM, CNN2

Column: 42003_2022_3607_MOESM3_ESM.xlsx-Supplementary_Data_20-Unnamed_8
Caption: Figure **1**  Supplementary Data 1-29
Genes (58): FCER1G, GPC2, CD33, CLPTM1, IGSF23, EXOC3L2, APOE, MARK4, ADAMTS4, SLC24A4, BCKDK, RNF111, PRSS36, MS4A4E, MS4A2, CR1, MS4A3, ZFP3, CLASRP, VKORC1, INPP5D, CBLC, BCL3, BIN1, ZNF232, CLU, CASS4, KAT8, SORL1, TREM2, RELB, CEACAM19, PVR, PICALM, SLTM, APOC1, BCAM, NECTIN2, B4GALT3, ZKSCAN1, CD2AP, APOC2, MINDY2, PPP1R37, TRAPPC6A, TOMM40, APOC4, CNN2, ACE, PVRIG, PPOX, CEACAM16, ABCA7, STAG3, NKPD1, EPHA1, ERCC1, MS4A6A

Column: 42003_2022_3607_MOESM3_ESM.xlsx-Supplementary_Data_21-Unnamed_1
Caption: Figure **1**  Supplementary Data 1-29
Genes (41): SLC9A3, FOXP2, MAB21L1, HMGN4, RABGAP1L, UBD, SETBP1, H1-6, ZNF322, OR2B2, BTN1A1, MAML3, SGCD, ZKSCAN4, H2BC13, SDK1, DCC, RAB5B, VCAN, H2BC15, SEMA3F, LAMA2, TCF4, HLA-B, RERG, SUOX, APOB, HLA-C, H1-5, BTN2A1, GABBR1, ABT1, GRM8, CRTC1, PDE4B, KLHL26, H3C12, TMEM59L, ERBB3, RBM6, RBM5

Column: 42003_2022_3607_MOESM3_ESM.xlsx-Supplementary_Data_21-Unnamed_8
Caption: Figure **1**  Supplementary Data 1-29
Genes (44): RERG, ABT1, DCC, ZKSCAN4, ERBB3, H2AC14, SGCD, H4C13, H1-6, RBM5, TCF4, PDE4B, RAB5B, BTN2A1, H2BC15, H1-5, H3C12, MAML3, MAB21L1, SEMA3F, RBM6, TMEM59L, RABGAP1L, VCAN, SDK1, KLHL26, HLA-B, OR2B2, GABBR1, APOB, SUOX, H2BC13, CRTC1, UBD, LAMA2, SLC9A3, SETBP1, HLA-C, GRM8, FOXP2, ZNF322, HMGN4, BTN1A1, H3C3

Column: 42003_2022_3607_MOESM3_ESM.xlsx-Supplementary_Data_22-Unnamed_1
Caption: Figure **1**  Supplementary Data 1-29
Genes (66): ERBB3, SFTA2, MON1A, H1-5, TRIM27, HLA-B, DEPTOR, SUOX, DDR1, ABT1, RBM5, PGBD1, H2BC15, CRTC1, ZNF322, PRRC2A, PSCA, ZNF311, PRSS16, ZSCAN31, MAML3, BTN1A1, NCAM1, PDE4B, TRIM26, H3C12, LAMA2, C6orf15, SEMA3F, BTN2A1, HLA-DRA, GTF2H4, TPPP, SGCD, H2BC13, PSORS1C1, UBD, ZKSCAN4, RAB5B, MUCL3, C6orf136, DNM1, TRIM39, HMGN4, ATP6V1G2, HLA-C, GABBR1, TMEM59L, ZSCAN16, CAMKV, ZKSCAN8, H4C3, MST1R, APOB, PPP1R18, OR2B2, RBM6, PHIP, HOXC6, SDK1, VARS1, ZNF165, BTN3A2, MSH5, KLHL26, IRAK1BP1

Column: 42003_2022_3607_MOESM3_ESM.xlsx-Supplementary_Data_22-Unnamed_8
Caption: Figure **1**  Supplementary Data 1-29
Genes (72): ZKSCAN4, KLHL26, MSH5, UBD, H2BC15, TPPP, ZNF311, H2BC13, H2AC4, RBM6, MAML3, H3C2, PRRC2A, PRSS16, H4C3, CRTC1, ZNF322, MUCL3, HLA-DRA, HLA-B, GABBR1, MST1R, H3C12, BTN2A1, LAMA2, IRAK1BP1, SEMA3F, DNM1, BTN1A1, APOB, SDK1, SFTA2, DDR1, C6orf136, H4C13, PDE4B, PSCA, H2AC14, PGBD1, TRIM27, H1-5, PPP1R18, TRIM39, ZSCAN31, NCAM1, PSORS1C1, BTN3A2, H2AC16, ERBB3, OR2B2, CAMKV, GTF2H4, MON1A, HLA-C, VARS1, RAB5B, H3C3, ATP6V1G2, SGCD, SUOX, RBM5, ZNF165, PHIP, TRIM26, ABT1, HOXC6, TMEM59L, DEPTOR, ZKSCAN8, C6orf15, ZSCAN16, HMGN4

Column: 42003_2022_3607_MOESM3_ESM.xlsx-Supplementary_Data_23-Unnamed_1
Caption: Figure **1**  Supplementary Data 1-29
Genes (28): NKAPL, APOC1, ADAMTS4, ZNF689, APOC2, RERG, SORL1, HLA-DRA, TMEM106B, TSBP1, IP6K1, NECTIN2, RELB, ZKSCAN8, RBM5, TOMM40, MON1A, PDE4B, ZKSCAN4, APOC4, FOXA3, SEMA3F, SLC9A3, H1-6, PGBD1, RNF111, H3C12, RBM6

Column: 42003_2022_3607_MOESM3_ESM.xlsx-Supplementary_Data_24-Unnamed_1
Caption: Figure **1**  Supplementary Data 1-29
Genes (10): HLA-DRA, MON1A, ZNF689, NKAPL, PGBD1, IP6K1, ZKSCAN8, TMEM106B, FOXA3, TSBP1

Column: 42003_2022_3607_MOESM3_ESM.xlsx-Supplementary_Data_25-Unnamed_1
Caption: Figure **1**  Supplementary Data 1-29
Genes (41): SEMA3F, H3C12, H2AC4, PGBD1, PRRC2A, ZKSCAN8, PSORS1C1, CD2AP, NKAPL, CASS4, RSPH6A, TRIM39, PDE4B, RBM6, PRSS16, ACE, HLA-DRA, FBXO46, CR1L, ADAMTS4, RBM5, ZSCAN9, APOC2, SLC24A4, TOMM40, TSBP1, SORL1, CLIC1, ZSCAN12, H3C2, ZNF165, BAG6, TRIM39-RPP21, HYAL2, ZSCAN16, APOC4, APOC1, ZKSCAN4, MON1A, RELB, ZSCAN31

Column: 42003_2022_Article_3607.nxml--NEA
Caption: 10−6 genes for AD (Supplementary Data 20), 44 for GERD (Supplementary Data 21) and **7**  Shared genes reaching genome-wide significance for AD and GIT traitsGenome-wide significant genes shared by AD and GERDMON1AIP6K1HLA-DRAPGBD1NKAPLZKSCAN8C6orf10TMEM106BZNF689FOXA3Genome-wide significant genes shared by AD and PGMCR1LHYAL2CLIC1ZSCAN9TRIM39-RPP21ZSCAN12BAG6FBXO46RSPH6A
Genes (8): APOC2, SEMA3F, CD33, PHB1, ERCC2, TBXT, HLA-DRA, PDE4B

Column: 42003_2022_Article_3607.nxml--Nearest_coding_genes_cytoband
Genes (17): ATG16L1, CD33, HYAL2, KLC3, SEMA3F, CD46, HLA-DQA2, HLA-DRA, ZNF652, USP6, TOMM40, PDE4B, BRINP3, SCARA3, PHB1, BCL3, MTSS2

Column: 42003_2022_Article_3607.nxml--SYMBOL
Genes (19): TSBP1, MON1A, FBXO46, IP6K1, ZSCAN9, TRIM39-RPP21, ZKSCAN8, NKAPL, RSPH6A, BAG6, ZNF689, FOXA3, CLIC1, PGBD1, TMEM106B, ZSCAN12, CR1L, HYAL2, HLA-DRA
